Gene lists read by software from the paper's tables and supplementary files (Rummagene). Names were converted to human gene symbols, whatever the organism studied; row order is not kept.

Genes (5): KCNA4 KCNH2 KCNJ2 KCNQ1 SCN5A
Column: mr-5-3-mr-2024-0085.nxml-Table_1-Gene

Paper: PMC12207207
